Paper: PMC10327506
Source: Rummagene, which extracts columns of genes from supplementary tables. Genes are given as human symbols even where the study used another organism, and not in the table's order.

Column: mgen-9-1028-s002.xlsx-15_Intra_sp_variation_Jaccard-Unnamed_1
Caption: Supplementary material 2  Click here for additional data file
Genes (8): C12orf57 C2 C3 C4A C5 C6 C7 C9
